Paper: PMC11788705
Gene lists read by software from the paper's tables and supplementary files (Rummagene). Names were converted to human gene symbols, whatever the organism studied; row order is not kept.

Column: alm-45-2-199-supple.pdf-1-Pancreatobiliary_panel_40_genes
Genes (40): ACVR1B, ACVR2A, ALB, APC, APOB, ARID1A, ARID2, ATM, AXIN1, BAP1, BRAF, BRCA2, CCNC, CDC27, CDKN2A, CDKN2B, CTNNB1, ELF3, ERBB2, FGFR2, GATA6, GNAS, IDH1, IDH2, KMT2C, KRAS, LRP1B, MYC, NFE2L2, PBRM1, PIK3CA, PTEN, RNF43, SMAD4, SMARCA4, STK11, TERT, TGFBR2, TP53, VHL

Column: alm-45-2-199-supple.pdf-1-TMB500_panel_531_genes
Genes (40): ABL1, ABL2, ACVR1, ACVR1B, AFF1, AGO2, AKT1, AKT2, AKT3, ALK, ALOX12B, AMER1, ANKRD11, APC, AR, ARAF, ARID1A, ARID1B, ARID2, ARID5B, ASXL1, ASXL2, ATF1, ATM, ATR, ATRX, AURKA, AURKB, AXIN1, AXIN2, AXL, B2M, BAP1, BARD1, BCL10, BCL11B, BCL2, BCL2L1, BCL2L11, BCL6

Column: alm-45-2-199-supple.pdf-1-Unnamed_0
Genes (40): BCOR, BCORL1, BCR, BIRC3, BLM, BMPR1A, BRAF, BRCA1, BRCA2, BRD3, BRD4, BRIP1, BTK, BUB1B, CALR, CARD11, CARM1, CASP8, CBFB, CBL, CBLB, CCND1, CCND2, CCND3, CCNE1, CD22, CD274, CD276, CD70, CD79A, CD79B, CDC73, CDH1, CDK12, CDK4, CDK6, CDK8, CDKN1A, CDKN1B, CDKN2A

Column: alm-45-2-199-supple.pdf-1-Unnamed_1
Genes (40): CDKN2B, CDKN2C, CEBPA, CFTR, CHD4, CHEK1, CHEK2, CIC, CREBBP, CRKL, CRLF2, CRTC1, CSF1R, CSF3R, CTCF, CTLA4, CTNNA1, CTNNB1, CUL3, CUX1, CXCR4, CYLD, CYP1B1, CYP2C8, CYP2D6, CYP3A4, CYP3A5, CYSLTR2, DAXX, DDR1, DDR2, DDX41, DEK, DEPDC5, DICER1, DIS3, DNAJB1, DNMT3A, DOT1L, DPYD

Column: alm-45-2-199-supple.pdf-1-Unnamed_2
Genes (40): EED, EGFR, EIF1AX, EML4, EMSY, EP300, EPCAM, EPHA3, EPHA5, EPHA7, EPHB1, EPHB4, ERBB2, ERBB3, ERBB4, ERCC1, ERCC2, ERCC3, ERCC4, ERCC5, ERF, ERG, ERRFI1, ESR1, ETS1, ETV1, ETV4, ETV5, ETV6, EWSR1, EXT1, EXT2, EZH2, FANCA, FANCC, FANCD2, FANCE, FANCF, FANCG, FANCI

Column: alm-45-2-199-supple.pdf-1-Unnamed_3
Genes (40): FANCL, FAS, FAT1, FBXW7, FGF1, FGF10, FGF12, FGF14, FGF19, FGF2, FGF23, FGF3, FGF4, FGF5, FGF6, FGF7, FGF8, FGF9, FGFR1, FGFR2, FGFR3, FGFR4, FH, FLCN, FLI1, FLT1, FLT3, FLT4, FN1, FOXA1, FOXL2, FOXO1, FOXO3, FOXP1, FOXP4, FRS2, FUBP1, FYN, FZR1, G6PD

Column: alm-45-2-199-supple.pdf-1-Unnamed_4
Genes (40): GAB2, GABRA6, GATA1, GATA2, GATA3, GATA4, GATA6, GEN1, GLI1, GNA11, GNAQ, GNAS, GPS2, GRIN2A, GRM3, GSK3B, HDAC1, HGF, HLA-A, HLA-B, HLA-C, HLF, HNF1A, HRAS, HSP90AA1, HSP90AB1, ICOSLG, ID3, IDH1, IDH2, IGF1, IGF1R, IGF2, IGF2R, IKBKB, IKBKE, IKZF1, IL10, IL2, IL21R

Column: alm-45-2-199-supple.pdf-1-Unnamed_5
Genes (40): IL6ST, IL7R, ING4, INHA, INHBA, INO80, INPP4A, INPP4B, INPPL1, INSR, IRF2, IRF4, IRS1, IRS2, JAK1, JAK2, JAK3, JUN, KAT6A, KAT6B, KDM5A, KDM5C, KDM6A, KDR, KEAP1, KIF5B, KIT, KLF4, KLF6, KLHL6, KMT2A, KMT2B, KMT2C, KMT2D, KNSTRN, KRAS, LAMP1, LATS1, LATS2, LCK

Column: alm-45-2-199-supple.pdf-1-Unnamed_6
Genes (40): LMO1, LYN, MAF, MAFB, MAGI2, MALT1, MAP2K1, MAP2K2, MAP2K4, MAP3K1, MAPK1, MAPK3, MAX, MCL1, MDC1, MDM2, MDM4, MED12, MEF2B, MEN1, MET, MGA, MITF, MLH1, MLH3, MLLT10, MLLT3, MPL, MRE11, MSH2, MSH3, MSH6, MSI1, MST1R, MTAP, MTOR, MUC1, MUTYH, MYC, MYCL

Column: alm-45-2-199-supple.pdf-1-Unnamed_7
Genes (40): MYCN, MYD88, MYH11, MYOD1, NBN, NCOA3, NCOR1, NEGR1, NF1, NF2, NFE2L2, NFKBIA, NKX2-1, NKX3-1, NOTCH1, NOTCH2, NOTCH3, NOTCH4, NPM1, NPRL3, NRAS, NRG1, NSD1, NSD2, NSD3, NTHL1, NTRK1, NTRK2, NTRK3, NUMA1, NUP214, NUP93, NUP98, NUTM1, PAK1, PALB2, PARP1, PARP2, PARP3, PAX5

Column: alm-45-2-199-supple.pdf-1-Unnamed_8
Genes (39): PAX8, PBRM1, PBX1, PDCD1, PDE4DIP, PDGFB, PDGFRA, PDGFRB, PGR, PHF6, PHOX2B, PIK3C2B, PIK3C2G, PIK3C3, PIK3CA, PIK3CB, PIK3CD, PIK3CG, PIK3R1, PIK3R2, PIK3R3, PIM1, PLCG2, PLK2, PML, PMS1, PMS2, PNRC1, POLD1, POLE, PPARG, PPM1D, PPP2R1A, PPP2R2A, PPP6C, PRDM1, PREX2, PRKAR1A, PRKCI

Column: alm-45-2-199-supple.pdf-1-Unnamed_9
Genes (40): PRKDC, PRSS1, PTCH1, PTEN, PTGS2, PTPN11, PTPRD, PTPRS, PTPRT, QKI, RAC1, RAD21, RAD50, RAD51, RAD51B, RAD51C, RAD51D, RAD52, RAD54L, RAF1, RARA, RASA1, RB1, RBM10, RECQL4, REL, RET, RHEB, RHOA, RICTOR, RIT1, RNF43, ROS1, RPS6KA4, RPS6KB2, RPTOR, RRAS2, RUNX1, RUNX1T1, RXRA

Column: alm-45-2-199-supple.pdf-1-Unnamed_10
Genes (40): SAMD9, SDHA, SDHB, SDHC, SDHD, SETBP1, SETD2, SF3B1, SH2B3, SH2D1A, SHH, SLX4, SMAD2, SMAD3, SMAD4, SMARCA4, SMARCB1, SMC1A, SMC3, SMO, SOCS1, SOS1, SOX17, SOX2, SOX9, SPEN, SPINK1, SPOP, SPRED1, SRC, SRSF2, SSX1, STAG1, STAG2, STAT3, STAT4, STAT5A, STAT5B, STK11, WHR1

Column: alm-45-2-199-supple.pdf-1-Unnamed_11
Genes (40): CCN6, SUFU, SUZ12, SYK, TAF1, TAL1, TAP2, TBX3, TCF3, TCF7L1, TCF7L2, TCL1A, TEK, TERT, TET1, TET2, TFE3, TGFBR1, TGFBR2, TIMP3, TLR4, TMPRSS2, TNFAIP3, TNFRSF14, TOP1, TOP2A, TP53, TP53BP1, TP63, TRAF2, TRAF7, TSC1, TSC2, TSHR, U2AF1, UGT1A1, VEGFA, VHL, VTCN1, WRN

Column: alm-45-2-199-supple.pdf-1-Unnamed_12
Genes (11): WT1, XPA, XPC, XPO1, XRCC2, YAP1, YES1, ZFHX3, ZNF217, ZNF703, ZRSR2

Column: alm-45-2-199-supple.pdf-5-Blood_collection
Genes (10): ALB, ARID1A, ATM, BRCA2, FGFR2, GNAS, KRAS, RNF43, SMAD4, TP53

Column: alm-45-2-199-supple.pdf-5-Tier
Genes (12): ACVR1B, APOB, ARID1A, ATM, CDKN2A, FGFR2, GNAS, KRAS, LRP1B, RNF43, SMAD4, TP53
